Paper: PMC12708665
Source: Rummagene, which extracts columns of genes from supplementary tables. Genes are given as human symbols even where the study used another organism, and not in the table's order.

Column: 41467_2025_64937_MOESM4_ESM.xlsx-Fig_1a-Gene
Genes (1092): SH3BP1, AR, APH1A, PPARG, NDUFA11, SCN5A, DLG4, FOLH1, GRIA1, IL17C, PDE6B, BIRC5, CMAS, SLC18A2, GABRE, HINT1, SCN1B, MAPK1, AMD1, CYP3A43, SYK, ATP1A3, GRIN3B, SSTR2, ERBB3, NDUFB6, HTR1F, ATR, LRP2, KCNS3, CHEK1, GATM, NDUFB2, CA14, PPP3R1, E2F1, DCK, TERT, NR5A1, SCN3A, HDAC4, PPP5C, OPRD1, HTR1D, IL2RB, MCM7, HCN1, DAPK1, DIO3, NDUFA12, WEE1, TCN1, KCNJ11, TOP1, GSR, GABRA3, EZH2, NDUFS5, KCNQ2, AXL, MAPKAPK2, COL18A1, GPRC5A, RAMP2, PPP2CA, VDAC3, GAMT, PPP3R2, PPIA, EBNA1BP2, KCNB1, SRC, NDUFS4, PLK4, COL5A1, IL6, POMC, KCNS1, MAN1B1, GABRQ, PTPN1, RAMP1, RRM1, CDK4, CRAT, SULT1A1, CHRNA4, CHRNA2, COL11A1, VEGFB, NOS2, FGFR2, DIO1, PLA2G4A, KCNK18, GBA1, DDC, SAT1, CACNB4, TGFBR1, CACNA2D3, BCL2L2, ZHX2, UGCG, EPOR, VKORC1, MCL1, CACNB1, TACR1, EPHA1, IMPA1, MEFV, INSR, MAP2K2, FAAH, COL5A2, KCNS2, TUBB4B, SULT2B1, C5, ADAM10, GLO1, GRB2, TAAR1, NDUFA13, PARP1, SLC16A1, TUBB8, GRIN3A, SRMS, KCNH5, PTPN4, CACNA1E, ADORA2B, SIGLEC9, YES1, MT-CO2, CHRNB4, PRLR, COL4A3, MAPK10, COL4A1, DUSP6, FGF2, PTGDR, MMP3, COL3A1, TOP2B, PARP2, PCTP, ALOX5, SHMT1, BTK, ROCK1, FDX1, KNG1, KCNH3, ALDH3A2, HDAC3, DHODH, DDR1, ITGB1, LAMB2, PRKCB, AVPR1A, TUBB6, HTR1A, SERPINA6, IFNAR2, FGR, HTR4, LHCGR, STAT1, TGFB3, CA5A, FYN, SIRT7, SRD5A3, PTGS2, BDKRB2, NUDT9, MMP9, PIK3CG, HSP90AB1, RYR1, CRBN, CDK2, OPRK1, EPHX2, PTPN13, GGCX, NDUFV3, DRD3, ITGB7, HSPA1B, S1PR2, GLS, COL6A1, PDGFRA, HSD3B2, KCNG1, SPR, CSK, BRAF, RXRA, BOP1, TNFRSF1A, CRABP1, SIRT5, SCN10A, ADORA1, CACNG5, SLC6A2, PRKAA1, CD3D, S1PR1, HCAR2, GPA33, NDUFB10, SCN4A, HIF1AN, KCNK3, CCN2, ABCC8, HNF1A, MMP1, MMP25, AMY2A, MMP12, SIRT6, NDUFS3, JAK1, HSPA1A, KCNA5, SLC22A6, NEU2, HYAL1, TUBB2B, PTS, RARG, COL6A6, GABRB1, DRD4, COG8, CA13, CACNB2, HCN3, COL1A2, HSD17B1, TGFB2, NDUFA3, TNFSF8, ALDH1L2, HIF1A, NNT, MT-ND1, HSD11B1, NDUFS7, MAP2K7, SLC6A4, SPARC, TSHR, TUBB3, FAP, CD3E, GABRD, CA6, ADH1C, TUBB2A, SLC29A1, MMP8, NOTCH2, RARB, NDUFAF4, VDAC2, IFNAR1, SORD, COL1A1, COL4A4, COL27A1, SCN2A, CHRND, PFKFB1, ANPEP, NID1, CYP2D6, GNRHR, CMPK1, EPHA3, NDUFB7, PDE9A, NR3C1, CACNA2D4, TRPA1, CANT1, ESRRG, CACNA1S, NDUFB1, OXTR, MS4A1, RHOA, LCN2, SIGMAR1, ITGB3, NOTCH1, RXRB, MELK, SLC6A1, HMGCR, PCBD1, BMP2, KCNG4, IFNG, MT-ND4, KCNQ4, SCN2B, ANO1, PPAT, GALNS, FKBP1A, EPHB2, HSP90AA1, KCNH1, NDUFA2, PRKAR1A, SIRT2, KCNQ1, DGAT1, DECR1, SLC6A3, HDAC2, KCNMB2, SCN8A, KCNMA1, MTNR1B, SCN9A, NDUFA8, PDE3B, ACHE, CDH3, BCR, KCNC4, SLC5A2, PSEN1, MDM2, POLA1, PIK3R1, MMP13, ACSL4, ENPP1, PTGIR, PTK6, COL24A1, HCK, ANGPT2, AMT, CHRNA1, ICAM1, PSAT1, HTR3C, XRCC4, ABCC9, MAP3K4, ADORA3, PIK3CD, GUCY1B1, IL2RG, RAP1GAP, CACNA1B, OAT, NDUFAB1, ADCYAP1, PDE3A, CA3, PDE1A, THBS1, SLC12A3, CACNA1C, FDPS, ALDH1A3, MAP2K1, GSK3A, CHRNG, RYR2, SERPINB6, CA12, PDE4A, PDE6H, SSTR3, MME, PGGT1B, ALDH1A2, PANK1, GAA, HPRT1, CDK6, KCNJ8, PDE1B, EPHA7, ADRA1D, F8, EEF2, RARRES1, ABCA1, IL6ST, ATP1A4, KCND3, EIF4E, GABRA2, LAMA5, CLCN2, NPR1, TRPM8, GABRA5, F10, CD44, SPAM1, ADCY2, EPHA5, GLP1R, IL1B, NDUFB4, SULT1E1, ITK, REN, TNFRSF12A, PROCR, IGFBP3, EPHA10, CCNB1, CALCR, HTR7, VDR, ALDH6A1, SRD5A1, P2RY12, PRKCZ, CHRM3, AURKB, GABRG3, SLC28A1, MPL, FASN, TUBB1, MMP11, LAMA3, CD19, COL2A1, CACNA1H, COMT, PRKCD, GCGR, HBA1, KCNH7, CRABP2, TOP1MT, RAF1, NDUFA5, PGF, MT-ND2, POR, PDE10A, LAMB4, PPARA, CD2, MTAP, MMP7, BCL2, CA1, NGF, EGF, AKR1B1, HMOX1, SCN11A, CHRNB1, TYR, PMF1, MAPK3, MAOB, GRIN2D, CYP17A1, MST1R, LAMA4, CPT2, HNF4A, SCN3B, LRP1, ABCB1, CACNA1G, TNFRSF8, HS3ST3A1, COL6A2, TYMP, IL2RA, CYP3A4, ALK, DOT1L, NFKB1, THRB, MMP16, TK1, KCNC3, TNFRSF1B, CACNG2, IL12B, AVPR2, MGAM, ATP1A2, FGB, ABCC1, HYAL2, FAS, DNMT3A, GNPDA1, NR1I3, ECHS1, PPARD, RARS1, SLC12A2, APEX1, S1PR3, CACNG1, ARG1, PRDX5, SP1, PIM1, PDE6C, PKLR, PDE4B, DNMT3B, SIRT4, CACNG4, IL1R1, CTSK, KCNC2, HDAC8, LSS, ART1, SNCA, CCKAR, CYP19A1, ACAT2, ALDH1B1, ALDH2, DRD5, TFRC, NDUFS2, NDUFC2, KCNH2, PDE1C, TUBB, ADRB2, CBR1, TSPO, NDUFC1, STAT5B, ALDH1A1, AGTR1, ALDH3B2, EGFR, PGA5, KCND2, KCNG2, NOTCH3, LAMB3, ITGA4, MET, CACNA2D2, CACNA1D, NDUFS6, PDE5A, ADA, SUMF2, NRP1, COL15A1, CXADR, LIG1, PDPK1, EPHA2, CACNG8, PDGFRB, FGG, NOS3, FGF1, ABL2, PARP3, GABRP, IL33R, CD40LG, NR1H2, CENPE, GABRA1, PTK2B, PITPNA, DPEP1, CACNA2D1, ADCY7, PLG, ADORA2A, PLCD1, IL12RB2, ALPG, HTR2A, PDGFC, CACNB3, ESR1, HRH4, RAD51, IGF1, PTGS1, CYP11B1, ACP3, CLCNKB, PRDX2, ADH1B, NQO2, ALDH5A1, TNFSF13B, SCN7A, NDUFS8, ALOX15, NDUFB8, ESR2, POLD1, CA7, HSD17B11, LAMA2, STS, CSF1R, MAPK11, ITGA5, POLA2, CD38, ATP1A1, IL7R, KCNJ2, NDUFAF2, HCN2, TYMS, RAMP3, CD3G, KCNC1, TH, AVPR1B, GABRG2, NR3C2, CDK9, CHEK2, BHMT, GLRA1, MTTP, CDK5, KCNA10, UBA1, IL17A, FHIT, ALDH9A1, ITGA2B, COL5A3, LGALS1, DHFR, CDA, TTK, KEAP1, HDAC10, CDH2, XDH, NOS1, CXCR4, RXRG, ALDH3B1, PNMT, ARG2, CYP3A7, TNFSF11, ITGA2, PCK1, DKK1, GRIK2, CDK8, PRPS1, IFNGR1, FGA, TNK2, CYTH2, PGR, GHRHR, DPYD, HCRTR2, SOAT2, LCK, GRIN2B, BRD4, IDH1, CA2, THRA, METAP2, CP, F5, MTOR, CD52, TPSB2, PDGFB, FN1, TYRP1, OPRM1, MT-ND4L, CXCL8, GABRB2, IGF1R, ATP4A, KCNH4, SLC3A2, MCM6, PDE4C, IL5, CA4, CFTR, GPD2, LAMB1, TGFB1, CD40, DPP4, VEGFA, JAK2, CSF2RA, KCNN4, PSMD2, LAMC1, G6PD, MT-ND5, CHRNB2, KLKB1, COL4A2, PDE4D, ADRA2B, ADRA1B, GABBR2, RAC1, SRD5A2, CYP1B1, PDE7B, DNMT1, MT-ND3, NOTCH4, NDUFA1, AURKA, CAT, HTR2B, VDAC1, ALAS2, HRAS, HDAC5, PLK1, GSK3B, GRIK3, SQLE, JUN, DAPP1, PNPO, GABRG1, CRP, NDUFV1, CTLA4, HRH1, LIG3, SIRT3, PRRT2, F2, CROT, SCN1A, CDK7, KCNQ3, KIF11, PRKACA, SLC12A1, CHRNA3, GRIK1, KCNK2, NDUFA9, DRD1, EPHB6, ACADSB, PTGER3, PDCD1, EDNRA, CHRM5, ADRA1A, GSTP1, ODC1, TP53, MT-ND6, SSTR4, SCNN1A, HTR3A, PTK2, NPEPPS, GRIN2C, THBD, GRIN2A, TLR7, MIF, NDUFAF3, ALDH18A1, ALDH8A1, NDUFB3, EPHA8, MMP2, BHMT2, PLA2G2A, PSMD1, NDUFB9, CHRM4, KCNB2, KCNJ5, COXFA4, CHRM1, KCNA3, VAMP2, CDC25B, EPHA6, FGFR1, NDUFA6, DPYSL2, CYP11A1, CCR5, HTR2C, PIM2, ITGAL, PRKAB1, WAS, ADRB1, KCNH8, ALAD, DDR2, CYP3A5, NTRK2, NR0B1, GCDH, BBS9, LAMA1, ADRA2C, CPS1, EPHB1, PREP, PDK1, SSTR5, NR1H4, CAMLG, ALDH1L1, SIRT1, GABBR1, NPC1L1, SSTR1, KCNK9, PSMB5, COL28A1, CCL2, RPS6KB1, RRM2, ACE, SV2A, PLAT, CASR, SCN4B, COL11A2, MAPK14, IL11RA, PDE8A, JAK3, COL6A3, MC2R, PIK3CA, WT1, CD33, MTNR1A, PTCH1, CACNA1F, XIAP, ABL1, EPHB4, CYSLTR1, CDK1, GUCY1A2, QPCT, ALDH16A1, RARA, HSD3B1, CSF3R, CACNG3, TRDMT1, LAMC2, POLE, CACNG7, BLK, LAMC3, FRK, ALDH3A1, PRKCQ, ALDH4A1, NDUFB5, TEK, TYK2, S1PR4, PKM, HDAC9, GFRA1, DTYMK, RET, HCRTR1, FLT4, CACNA1A, MAOA, CHD1, PPP1CC, HCN4, F2R, KCNA1, TRPV1, GUCY1A1, KCNV1, PSEN2, FLT3, TOP2A, GRIK5, HDAC7, CA9, FNTB, SMO, FZD10, CDC7, BCAT2, CAMK2A, ALDH7A1, ROS1, S1PR5, SERPINC1, PDE6D, PDXK, PDE2A, KRAS, IMPDH1, MGMT, GRIA2, HMGCL, TUBB4A, KCND1, COL6A5, MAPK8IP3, ADRB3, LDLR, PTGIS, CHRM2, BRDT, TLR9, PSMB2, NDUFV2, PDE6G, PTGER4, MAP1A, ADRA2A, SLC22A8, FGFR4, KCNA6, ME2, KIT, PTGER1, LIPF, NDUFB11, GHR, CACNA1I, ERBB4, GABRA6, COXFA4L2, HDAC6, DRD2, TXNRD1, SOAT1, PDE6A, TPH1, TPO, F3, FSHR, NDUFAF1, KCNK10, PNLIP, SLC22A12, BCL2L1, GRIK4, ACCS, ATP5F1D, COL4A6, GUCY2C, NTRK1, HGF, NT5M, IGFBP7, ADAM17, TNF, MAP2, GRIA4, RYR3, CA5B, HDAC1, KDR, RRM2B, ATP2C1, NQO1, TLR2, NDUFA7, FLT1, HAGH, IFNGR2, HTR1B, PDE8B, SLC22A11, SERPINB5, EPHA4, CXCL12, CCND1, HPD, HSD17B10, NT5E, SCTR, PTGFR, MMP14, SNAP25, IL1R2, GABRB3, PAH, TRHR, KCNA2, CLK1, EPHB3, ERBB2, CYSLTR2, KCNA4, CYTH3, EDNRB, GART, GLP2R, CNR1, BCHE, KCNA7, ARSA, CD37, PSMB1, AKT1, OTC, LYN, KCNF1, GRIN1, MAT1A, CD86, CD80, PDE7A, PTGER2, VEGFC, AGXT, PIGQ, KCNQ5, LEPR, CTNNA1, FGFR3, IL6R, HDAC11, NR1I2, ADH1A, KCNV2, CACNG6, DHPS, FCGR1A, KCNG3, MAP3K5, IKBKB, MASP2, NDUFA10, PLA2G10, KYAT1, IMPDH2, GRIA3, CHRNE, MS4A6A, PTH1R, PRKDC, COL4A5, TNC, GABRA4, NDUFS1, KCNH6, HSPG2, HRH2

Column: 41467_2025_64937_MOESM4_ESM.xlsx-Fig_1d-Gene
Genes (43): SIGLEC12, UBE2E1, HLX, TBR1, LAPTM4B, RFX2, MBOAT7, SPANXB1, ZBTB18, VCAM1, TMEM215, LIN28B, SLC36A3, OTX2, CDADC1, NEUROD1, NEUROG1, PRL, ANKRD11, APBA3, INSC, SEPSECS, CEBPG, CDK8, PHC2, CEP135, SPICE1, FOXG1, LGALS7, NR6A1, FBXL7, LAIR2, RGS9, FZD8, RALA, HAPLN4, HLA-B, TXNIP, CHMP5, ARL15, SLIRP, WRAP73, NFIB
